Paper: PMC9337943
Gene lists read by software from the paper's tables and supplementary files (Rummagene). Names were converted to human gene symbols, whatever the organism studied; row order is not kept.

Column: 3850674.f1.docx-1-gName
Caption: Supplementary Table 1. The samples of 14 cancer types. Supplementary Table 2. The top 10% overlapped DEGs (n = 184) between GSE106582 and GSE117606 datasets. Supplementary Table 3. Top 10% enriched GO terms (n = 80) of the overlapped DEGs. Supplementary Table 4. Enriched KEGG pathways of the overlapped DEGs. Supplementary Table 5. Top 20 enrichments of GSEA in KC2 subgroup  Click here for additional data file
Genes (184): AARS1, AASDHPPT, ABCC1, ABCE1, ABHD2, ACBD6, ACD, ACLY, ACP1, ACSL6, ADAT2, ADGRF5, ADGRG1, ADK, ADNP, ADRM1, AGAP3, AGO2, AGRN, AGT, AGTPBP1, AGTRAP, AHCY, AJUBA, ALG5, ALG8, ALYREF, ANGPT2, ANKLE2, ANKRD22, ANLN, ANTXR1, ANXA3, AP1S1, AP2S1, APEX1, APMAP, ARHGAP39, ARID3A, ARL5B, ARMC10, ASAP1, ASCC3, ASCL2, ASPH, ASPM, ASPSCR1, ASXL1, ATAD2, ATIC, ATP2C1, ATP6V1C1, ATP6V1F, ATP6V1G1, AURKA, AXIN2, AZGP1, AZIN1, B3GALT6, BACE2, BANF1, BBLN, BCAP31, BCL2L1, BCL2L12, BGN, BHLHE40, BID, BIRC5, BLM, BOP1, BORA, BRCA1, BRCA2, BRIX1, BUB1, BUB3, BUD23, BYSL, BZW2, C19orf53, C1GALT1, C2, C2CD4A, C8orf33, CA9, CAD, CALU, CAPG, CAPRIN1, CARHSP1, CASK, CASP2, CBFB, CBX2, CBX3, CBX4, CCDC43, CCDC59, CCDC86, CCN4, CCNA2, CCNB1, CCNB1IP1, CCNB2, CCND1, CCNF, CCT2, CCT3, CCT4, CCT5, CCT6A, CCT7, CCT8, CD44, CD46, CD55, CDC123, CDC16, CDC25B, CDC5L, CDC6, CDCA3, CDCA5, CDCA7, CDH11, CDH3, CDK1, CDK2, CDK4, CDK5, CDK7, CDKN3, CEBPB, CEL, CELSR3, CEMIP, CENPA, CENPF, CENPH, CENPN, CENPW, CEP55, CEP72, CFB, CFI, CHAF1A, CHD7, CHEK1, CHI3L1, CHPF, CKAP2, CKAP5, CKS2, CLDN1, CLDN2, CLEC5A, CLIC1, CLIC3, CLNS1A, CLTA, CMTM7, CMTM8, CNN2, CNOT9, CNPY2, COL10A1, COL11A1, COL12A1, COL1A1, COL1A2, COL3A1, COL4A1, COL5A1, COL5A2, COL7A1, COLGALT1, COMP, COMT, COPS8, CPAP, CPNE1, CPSF3, NICOL1
